Paper: PMC5633557
Source: Rummagene, which extracts columns of genes from supplementary tables. Genes are given as human symbols even where the study used another organism, and not in the table's order.

Column: CAM4-6-2297-s006.docx-1-Gene
Caption: (Fig. 1). All patient samples and methods used for analysis are summarized in Table **S1**  Table S1. Summary of material and methods used during workup experiments. Table S2. Overview of ddPCR assays following MIQE guidelines  Click here for additional data file
Genes (5): KRAS, EGFR, BRAF, AGO1, P3H3
